Paper: PMC7298762
Gene lists read by software from the paper's tables and supplementary files (Rummagene). Names were converted to human gene symbols, whatever the organism studied; row order is not kept.

Column: 13148_2020_865_MOESM1_ESM.xls-Sheet1-Unnamed_2
Caption: were evaluated based on the Netchine-Harbison clinical scoring system. None of the patients had **1**  Additional file 1: Table S1. File format: Excel spreadsheet. Gene list screened in this study
Genes (59): CEP290, ATR, B3GALT6, ADAMTSL2, BBS5, ACAN, BBS12, ATP8B1, ANTXR2, BMP6, ATRX, BBS4, ADAMTS10, ACVR1, AGPS, BUB1B, ADA, ARSB, ADAMTS2, ALMS1, ARL6, ALX4, CEP63, BMP5, BMP7, CCDC28B, CA2, BRAF, ASPM, ANO5, CCDC8, BMP4, ATP6V0A2, BBS2, ADAMTS17, BMPR1B, BMP2, B3GLCT, ABCC8, CEP120, BBS7, BBS9, BTK, ALG12, ALPL, ATP7A, CDC6, BBS1, BMPR1A, CDH3, BRCA2, BBS10, CDT1, BLM, BMPR2, B4GALT7, ANKRD11, ANKH, ARSL

Column: 13148_2020_865_MOESM1_ESM.xls-Sheet1-Unnamed_3
Caption: were evaluated based on the Netchine-Harbison clinical scoring system. None of the patients had **1**  Additional file 1: Table S1. File format: Excel spreadsheet. Gene list screened in this study
Genes (60): CYP21A2, COL5A1, DOCK3, FAM111A, COL10A1, FANCE, ERCC3, FANCF, CHST3, EBP, CHD7, COPG2, FANCG, CYP19A1, EIF2AK3, FANCD2, CREBBP, DYM, COL9A1, COL11A2, FBLN1, FANCC, FANCI, CYP27B1, COL1A1, COL9A2, COL5A2, EXT2, DLK1, DHCR24, ESR2, EFNB1, FANCM, ESCO2, CUL4B, TENT5A, DLL3, DHCR7, CTSK, COMP, EP300, COL11A1, EVC2, CTDP1, COL2A1, ERCC2, COL9A3, ESR1, FANCA, CRTAP, CYP11B1, COL1A2, FANCL, CHRNG, CLCN5, CUL7, FANCB, EXT1, DLX3, EVC

Column: 13148_2020_865_MOESM1_ESM.xls-Sheet1-Unnamed_4
Caption: were evaluated based on the Netchine-Harbison clinical scoring system. None of the patients had **1**  Additional file 1: Table S1. File format: Excel spreadsheet. Gene list screened in this study
Genes (60): FGFR2, IGF2BP3, IFT80, IGF1R, HPRT1, GNPAT, HRAS, FBXW4, HIF1A, FGF2, GHRHR, FGF10, FGF1, GLI3, GHSR, FGF23, GNPTAB, GH1, GHRH, FUCA1, GLB1, FGFR1, HOXA11, IGF2R, GH2, GJA1, FLNA, FGD1, HESX1, FBN2, FLNB, G6PC1, GDF5, GUSB, GHRL, IGF1, GRB10, HCCS, FBN1, HOXA13, HOXD13, GPC3, GNAS, GALNS, HSPG2, FGF18, FGF21, FGFR3, GNRH1, IDUA, HYAL1, IGBP1, FOXC1, GHR, GSC, CILK1, IGF2BP2, GNRHR, IGFALS, GLI2

Column: 13148_2020_865_MOESM1_ESM.xls-Sheet1-Unnamed_5
Caption: were evaluated based on the Netchine-Harbison clinical scoring system. None of the patients had **1**  Additional file 1: Table S1. File format: Excel spreadsheet. Gene list screened in this study
Genes (59): MRPS16, MEF2C, LTBP1, MAP2K1, MAP2K2, IHH, KAT6A, KDM6A, MECP2, MKKS, P3H1, IGFBP2, MEST, KRAS, MAGEL2, MSX2, KIFBP, JAK2, LEMD3, MESP2, LHX3, MAPK3, IKBKG, KISS1R, LBR, JAG1, LIFR, ANOS1, IGFBP1, IGFBP4, INSR, LFNG, LHX4, LRP5, MNX1, LTBP2, IRS1, MMP13, IGFBP6, INS, KISS1, MGP, KIF22, MAPK1, KCNJ11, KCNJ2, LMBR1, MC4R, LIG4, MMP9, LMNA, MATN3, MMP2, KDM5C, IRS2, IGFBP3, MYCN, MKS1, IGFBP5

Column: 13148_2020_865_MOESM1_ESM.xls-Sheet1-Unnamed_6
Caption: were evaluated based on the Netchine-Harbison clinical scoring system. None of the patients had **1**  Additional file 1: Table S1. File format: Excel spreadsheet. Gene list screened in this study
Genes (60): PRKAR1A, ORC6, NOG, NFKBIA, NSDHL, RAB3GAP1, PTCH1, ORC1, PTEN, POC1A, PEX5, POR, RAB3GAP2, NLRP3, OTX2, PEX1, OFD1, PAPPA, PAX3, PHEX, PTH1R, NPPC, PEX2, NIPBL, PTH, PEX7, PITX1, PAX8, PEX6, NBN, PLAGL1, PTHLH, NDN, PTCH2, RAB23, PTPN11, OBSL1, NF1, PHF6, PIK3R1, PDE4D, NSUN2, NPR2, PRG4, PEX12, PEG3, PCNT, POU1F1, NEU1, PLOD2, PITX2, NIN, NSD1, PROKR2, OCRL, PAPSS2, PQBP1, ORC4, PEX3, PROP1

Column: 13148_2020_865_MOESM1_ESM.xls-Sheet1-Unnamed_7
Caption: were evaluated based on the Netchine-Harbison clinical scoring system. None of the patients had **1**  Additional file 1: Table S1. File format: Excel spreadsheet. Gene list screened in this study
Genes (59): SOX3, SOCS3, RAI1, SRCAP, SBDS, RAF1, SOX2, SALL1, RPL11, SLC6A8, SHOX, SLC37A4, SIL1, SPART, SLC35D1, SHROOM4, SLC29A3, RPS24, RUNX2, SEMA3E, SOS2, SMPD1, SH3BP2, SALL4, SDHA, SHH, RPS6KA3, RBBP8, RPL35A, SLC35C1, SLC4A4, SMO, SMARCAL1, SMC1A, SNAP47, RNF135, SOX5, RECQL4, SMAD4, SLC2A2, RPS17, ROR2, SGCE, SOS1, RBM28, SERPINH1, RTL1, SLC26A2, SOST, SLC34A3, RPL5, SF3B4, SOX9, SMC3, SECISBP2, SOX6, SLC39A13, RPS7, RPS19

Column: 13148_2020_865_MOESM1_ESM.xls-Sheet1-Unnamed_8
Caption: were evaluated based on the Netchine-Harbison clinical scoring system. None of the patients had **1**  Additional file 1: Table S1. File format: Excel spreadsheet. Gene list screened in this study
Genes (45): TAC3, TRIM32, TNFRSF11A, TBX2, SST, TCF4, TACR3, TBCE, TGFBR1, ZBTB24, TNFSF11, ZFP57, TP63, TGFBR2, WFS1, TWIST1, TBX4, CCN6, THRA, TRPV4, STAT5B, VDR, STAT3, TRIP11, WRN, ZMPSTE24, TCOF1, WNT3, TBX3, TRPS1, UBR1, TBX1, TNFRSF11B, VEGFA, TGFB2, TBX5, TGFB1, TBX15, SRY, TRIM37, THRB, TRAPPC2, ZBTB16, WNT7A, TNS1
